Gene lists read by software from the paper's tables and supplementary files (Rummagene). Names were converted to human gene symbols, whatever the organism studied; row order is not kept.

Genes (105): AAAS, ACTN3, ADPGK, ALDOA, ALDOB, ALDOC, ARNT, BPGM, CBFA2T3, DDIT4, DHTKD1, ECD, EIF6, ENO1, ENO2, ENO3, ENO4, ENTPD5, ESRRB, FBP1, GALK1, GAPDH, GAPDHS, GCK, GCKR, GPD1, GPI, HDAC4, HIF1A, HK1, HK2, HK3, HKDC1, HTR2A, IGF1, INS, INSR, JMJD8, LDHA, MLXIPL, MYOG, NCOR1, NDC1, NUP107, NUP133, NUP153, NUP155, NUP160, NUP188, NUP205, NUP210, NUP214, NUP35, NUP37, NUP42, NUP43, NUP50, NUP54, NUP58, NUP62, NUP85, NUP88, NUP93, NUP98, OGDH, OGDHL, OGT, P2RX7, PFKFB1, PFKFB2, PFKFB3, PFKFB4, PFKL, PFKM, PFKP, PGAM1, PGAM2, PGAM4, PGK1, PGK2, PGM1, PGM2L1, PKLR, PKM, POM121, POM121C, PPARA, PPARGC1A, PRKAA1, PRKAA2, PRKAG1, PRKAG2, PRKAG3, PRXL2C, RAE1, RANBP2, SEC13, SEH1L, STAT3, TIGAR, TPI1, TPR, TREX1, ZBTB20, ZBTB7A
Column: JCMM-25-5615-s002.xlsx-S1-Table_S1_The_results_of_prognostic_value_of_the_glycolysis_genes_in_each_PAAD_cohorts; JCMM-25-5615-s002.xlsx-S3-Table_S3_The_pooled_results_of_meta-analysis_for_the_relationshiop_of_the_glycolysis_genes_with_the_prognosis_of_PAAD_patients_in_six_training_cohorts
Caption: from the ICGC‐PACA‐AU (n = 267) was used as the external validation cohort (Table **S1**)  Table S1‐S8  Click here for additional data file

Genes (766): ABAT, ABCA1, ABCB1, ABCD1, ABHD3, ABTB1, ACADM, ACAP1, ACP5, ACTG1, ACTN4, ACTR3, ADA2, ADAM12, ADAM28, ADAM8, ADAMTS12, ADAMTS3, ADCY9, ADGRE1, ADGRE3, ADRM1, AHCYL1, AHCYL2, AHNAK, AHSA1, AICDA, AIF1, AIM2, AKNA, AKR7A3, AKT3, ALCAM, ALDH1A2, ALDH3A2, ALDH9A1, ALOX15, AMPD2, AMT, ANK1, ANKRD22, ANXA5, APOBEC3A, APOL3, AQP3, AQP9, ARHGAP10, ARHGAP15, ARHGAP25, ARL1, ASB2, ASGR1, ASGR2, ATIC, ATM, ATP10D, ATP5F1A, ATP5F1B, ATP5MG, ATP6V1A, ATP6V1B2, AXL, B3GALNT1, B3GALT2, B3GAT1, BACH2, BASP1, BBS12, BCL11B, BCL2, BCL2L1, BCL6, BIRC3, BIRC5, BLK, BMI1, BRIP1, BST1, BST2, BTN2A2, BTN3A2, BTNL8, BZW2, C1GALT1C1, C1QB, C1QC, C1orf162, C1orf54, C2CD4A, C2CD4B, C3AR1, C5AR2, C5orf15, CA2, CALD1, CAMTA1, CAPG, CAPZA1, CARD8, CASP3, CASP5, CASQ1, CAVIN2, CBX6, CCDC88A, CCL1, CCL13, CCL14, CCL18, CCL20, CCL21, CCL23, CCL26, CCL3L1, CCL3L3, CCL4, CCL5, CCNA1, CCNA2, CCNB1, CCR2, CCR5, CCR7, CCR9, CCT6B, CD101, CD109, CD14, CD151, CD160, CD180, CD19, CD1D, CD2, CD200, CD207, CD209, CD22, CD27, CD300E, CD300LB, CD300LF, CD302, CD33, CD36, CD37, CD38, CD3D, CD3E, CD3G, CD4, CD40, CD47, CD48, CD52, CD53, CD55, CD59, CD6, CD63, CD68, CD69, CD7, CD70, CD72, CD79B, CD83, CD84, CD86, CD8A, CD96, CDA, CDC25C, CDC5L, CDC7, CDH2, CDH3, CDHR1, CDK5, CDK5R1, CDKN3, CEACAM3, CEACAM8, CEBPA, CENPF, CETN3, CFHR3, CFL1, CFLAR, CFP, CHRM3, CHST12, CHST15, CLCN5, CLEC10A, CLEC17A, CLEC1A, CLEC4A, CLEC4C, CLEC5A, CLEC7A, CLEC9A, CLIC2, CLIC3, CLTB, CMA1, CMKLR1, CNPY3, CNPY4, CNR1, CNR2, COL23A1, COL4A1, COL4A4, COL5A3, COX7A2L, CPA3, CPM, CR2, CREB1, CREB3L4, CREB5, CRTAM, CRTC2, CRTC3, CRYBB1, CSE1L, CSF1, CSF1R, CSF2, CSF2RA, CSF3R, CSNK2A2, CSRP2, CSTA, CSTB, CTBS, CTPS1, CTSD, CTSG, CTSS, CTSZ, CXCL1, CXCR1, CXCR2, CXCR4, CXCR6, CYBB, CYLD, CYP27A1, CYP27B1, CYRIA, CYTH1, DAB1, DAB2, DACH1, DAPK1, DAPK2, DAPP1, DARS1, DAXX, DAZAP2, DCAF12, DDX17, DDX55, DEPDC5, DGKH, DHFR, DLC1, DLEU7, DLL4, DNAJC12, DOC2B, DOCK9, DPP4, DPYD, DRC2, DUSP14, DUSP2, DUSP6, DYNLL1, DYRK2, EGR3, EIF1, EIF3M, EIF4A1, ELMO2, ELMOD3, EMP1, EMP3, ENC1, ENG, ENPP1, ENTPD5, ERBB3, ESCO2, ETS1, EVI5, EXO1, EXOC6, EXOSC9, EZH2, F11R, F12, F13A1, FABP1, FABP5, FADD, FASLG, FBXO30, FCAR, FCER1A, FCER1G, FCGR1A, FCGR2A, FCGR2B, FCGR2C, FCGR3A, FCGR3B, FCN1, FCRL1, FCRL2, FCRL3, FCRL4, FCRL5, FCRL6, FCRLA, FERMT3, FES, FFAR2, FGF18, FGF2, FGF7, FKBP4, FLT3LG, FN1, FOSB, FOSL1, FOXP3, FPR1, FPR2, FRAT2, FRMD4A, FST, FSTL1, FTL, FUCA1, FURIN, FUT4, FUT5, FYN, FZD2, FZR1, GAB3, GABARAP, GASK1B, GATA2, GATA3, GATM, GBP3, GDE1, GEMIN6, GFPT2, GIPR, GLIPR1, GLS2, GLUD1, GM2A, GMPR, GNAI1, GNG7, GNLY, GPR137B, GPR18, GPR183, GPR25, GPR27, GPR65, GPRC5C, GPSM3, GPT2, GPX1, GRB2, GREM2, GRIN1, GSS, GSTA4, GUSB, GZMA, GZMH, GZMK, GZMM, HAL, HAPLN3, HAVCR1, HDAC9, HDC, HDGFL2, HELLS, HEY1, HIGD1A, HIVEP2, HK3, HLA-DMB, HLA-DOB, HLA-DPA1, HLA-DPB1, HLA-DQA1, HLA-DQA2, HLA-E, HNMT, HOXA1, HRH1, HS2ST1, HS3ST1, HSD11B1, HSPA4, HSPA6, HSPB6, HTR2B, HUNK, HVCN1, IARS1, ICAM2, ICAM3, IDH3A, IFI16, IFITM2, IFT80, IGF1, IGF2, IGFBP5, IGSF6, IKZF1, IL10RB, IL12A, IL17A, IL17C, IL17F, IL17RA, IL17RC, IL17RE, IL18BP, IL1RN, IL21R, IL23A, IL26, IL2RB, IL32, IL34, IL3RA, IL4R, IL5RA, ILDR1, INKA2, INPP5F, IRAG2, IRF1, ISM2, ITGA2B, ITGA4, ITGA9, ITGAL, ITGAM, ITGB1, ITGB2, ITGB4, ITIH2, ITK, IVNS1ABP, KANK2, KDM4C, KIF11, KIR2DL1, KIR2DL2, KIR2DL3, KIR2DS1, KIR2DS2, KIR2DS4, KIR2DS5, KIR3DL1, KIR3DL2, KIRREL3, KLF5, KLHL21, KLHL7, KLRC1, KLRF1, KLRG1, KNTC1, KRT23, KRT80, KRT86, L1CAM, LAIR2, LAMC1, LAMP2, LAMP3, LCK, LCORL, LDB3, LGALS1, LGMN, LILRA5, LILRB5, LIME1, LIPA, LMNB1, LONRF3, LRP1, LRRC32, LRRC42, LSP1, LST1, LTC4S, LTK, MAGED1, MAK, MAN1B1, MAPK7, MARCKSL1, MARCO, MBP, MC5R, MDH1, METRNL, METTL21A, MFAP3L, MGAM, MICA, MICAL3, MICB, MINPP1, MLST8, MMD, MMP12, MMP15, MMP25, MNDA, MOCOS, MPL, MPZL1, MRC1, MS4A1, MS4A2, MS4A6A, MSRB1, MYC, MYL6B, NAA16, NCAM1, NCF1, NCOA4, NCR1, NCR2, NDUFB9, NEFL, NFATC2IP, NFKBIA, NIBAN3, NKG7, NME8, NOL11, NOS2, NOTCH3, NPL, NR4A3, NRP1, NRP2, NTRK1, NUCB2, NUF2, OFD1, OGT, OSBPL1A, P2RX5, P2RY10, P2RY14, PARVG, PDCD1, PDCD1LG2, PDCD6, PDE4B, PDE6C, PDGFRL, PDIA4, PDPN, PELO, PGGHG, PHLDA1, PHRF1, PIK3IP1, PILRA, PKD2L2, PKM, PLA2G4A, PLAU, PLEK, PNOC, PNPLA6, PORCN, PQBP1, PRC1, PRDX1, PROK2, PRSS23, PSAP, PSAT1, PSMC4, PTGDR2, PTGER2, PTGES2, PTGIR, PTGS1, PTGS2, PTRH2, RAB1A, RAB27B, RAB38, RAE1, RAET1E, RALB, RARA, RBMS3, RCSD1, RDX, REPS1, RETNLB, RETREG1, RGS1, RGS16, RHOA, RNASE2, RNASE3, RNF125, RNF128, RNF141, RPL37A, RPS24, RPS7, RPS9, RRAGD, RRP12, RTKN2, RUBCN, RUNX2, RYR1, S100A12, S100A4, S100A8, S100A9, SAMSN1, SAV1, SCG2, SDCBP, SEC14L1, SELE, SELL, SELP, SERTAD2, SETD7, SFXN3, SH2D6, SH3KBP1, SIGLEC1, SIGLEC10, SIGLEC14, SIGLEC5, SIGLEC6, SIGLEC7, SIGLEC8, SIGLEC9, SIK1, SIRPA, SIRPG, SIT1, SKAP1, SLA, SLAMF9, SLC15A3, SLC18A2, SLC25A37, SLC35B3, SLC6A4, SLC7A7, SMAD4, SMCO4, SNURF, SORL1, SOX5, SP100, SPCS3, SPIB, SPP1, SRA1, ST3GAL6, ST8SIA4, STAB1, STAC, STAP1, STAT5A, STAT5B, STEAP4, STX4, SYNM, TACSTD2, TAGAP, TAL1, TBX21, TCL1A, TEX264, TFEC, THBD, THUMPD2, TIGIT, TIMM13, TIPIN, TLR8, TLR9, TMBIM6, TMED2, TMPRSS3, TNFAIP2, TNFRSF10C, TNFRSF11A, TNFRSF17, TNFRSF1A, TNFRSF6B, TNFSF14, TNIP2, TOGARAM2, TOX4, TPK1, TRADD, TRAF1, TRAF3IP2, TRAT1, TREM1, TREM2, TREML1, TREML4, TRIB2, TSLP, TXNIP, TYRO3, UBA52, UBASH3A, UBD, ULBP1, UPK3A, UPP1, UQCRB, USP9Y, VCAM1, VIM, VNN1, VNN2, WIPF1, WNT5B, XPO6, XRCC6, YBX2, ZAP70, ZCCHC2, ZCRB1, ZEB2
Column: JCMM-25-5615-s002.xlsx-S2-Table_S2_The_metagenes_of_immune_cell_for_GSVA
Caption: from the ICGC‐PACA‐AU (n = 267) was used as the external validation cohort (Table **S1**)  Table S1‐S8  Click here for additional data file

Genes (54): AACS, AANAT, ABCC2, ABCG2, ABHD2, ACAA1, ACAT1, ACO1, ACP4, ACSS2, ADAMTS16, ADIPOQ, ADM, AGT, ALAS1, ALDH1A3, ALDH5A1, AMD1, AMELX, BAAT, BMP2, CA5A, CAD, CIAO1, CIITA, CNDP1, CPT1A, CYP2E1, CYP2F1, DCXR, ENPP2, ENPP3, EPHX2, FH, FOXA2, GAL3ST1, GCK, GGT7, GLUD2, JMJD7-PLA2G4B, MAOB, MBOAT2, METTL6, MPI, NMNAT1, NT5C2, PEMT, PLCB2, POLR2G, RPE65, SRM, SULT1E1, UGT1A10, XDH
Column: JCMM-25-5615-s002.xlsx-S8-Unnamed_1
Caption: from the ICGC‐PACA‐AU (n = 267) was used as the external validation cohort (Table **S1**)  Table S1‐S8  Click here for additional data file

Genes (54): ACAA1, ACE, ACHE, ADH1A, ADIPOQ, ADM, AGT, AGTR2, AHCY, AKR1B1, ALAS2, ALDH1B1, ALDH3B1, ARRB2, AZIN2, BMP4, BMP5, CA5B, CARMIL1, CDO1, CIAO2A, COX10, CPT1C, CSAD, CST3, CYP2E1, CYP3A5, DERA, ENPP3, GALK1, GCK, GFPT2, GGT1, GLYCTK, GPAM, IGFBP7, LIPF, MAOA, MAOB, NCOA1, NT5C2, PAFAH1B1, PAPSS1, PCK2, PDHB, PLA2G15, PLA2G6, PLCB1, PMM2, POLR2G, SDHA, SGPP2, SRM, UGT1A8
Column: JCMM-25-5615-s002.xlsx-S8-Unnamed_2
Caption: from the ICGC‐PACA‐AU (n = 267) was used as the external validation cohort (Table **S1**)  Table S1‐S8  Click here for additional data file

Genes (58): ABAT, ACADS, ACE, ACHE, ACVR1, ADH1B, ADI1, AGTR2, AGXT2, AKR1A1, AKR1B1, AKR1B15, AKR1C4, ALDH1B1, ALDH3B2, ALOX5, BASP1, BMP4, BMP7, BUD23, CA6, CACNA1H, CIAO2B, CITED1, CSAD, CYGB, CYP2J2, ECHS1, ENPP1, ENPP3, FMO1, G6PC1, GFPT2, GGT5, GLB1, GLUD2, GLYCTK, GPD1, GSTP1, HPD, IDO2, INPP1, KLF9, LIPG, MAOA, MDH1, ME3, MTHFD2, PLA2G2E, PLPP3, PMM1, POLR2H, SDHAF3, SRF, SULT1A4, UGT1A10, UGT1A7, UGT2B28
Column: JCMM-25-5615-s002.xlsx-S8-Unnamed_3
Caption: from the ICGC‐PACA‐AU (n = 267) was used as the external validation cohort (Table **S1**)  Table S1‐S8  Click here for additional data file

Genes (59): ACADS, ACE2, ACP6, ADCYAP1R1, ADH1C, AHCY, AHI1, AKR1B1, AKR1B15, AKR1C3, ALAS2, ALDH1B1, ALDH9A1, AMY2B, AOX1, BASP1, BMP4, CA12, CBX8, CIAO3, CITED1, COLQ, CPS1, CTNNB1, CYP11A1, CYP3A4, CYP4A11, DGKZ, EGR1, EMILIN1, ENPP1, ENPP3, EPHX1, FBP2, FMO2, GALC, GALE, GALK1, GATA3, GCKR, GGT1, GHR, GLS2, GPD1L, GRHPR, GSTT2, IPMK, LPCAT1, MAOB, MDH1B, PLA2G10, POLR2E, SDHB, SEPHS1, SLIT2, SULT1A3, UGT1A6, UPB1, USF1
Column: JCMM-25-5615-s002.xlsx-S8-Unnamed_4
Caption: from the ICGC‐PACA‐AU (n = 267) was used as the external validation cohort (Table **S1**)  Table S1‐S8  Click here for additional data file

Genes (63): ACADSB, ACHE, ADH4, ADIPOR1, AGXT2, AKR1B10, AKR1C3, ALDH1B1, ALDH2, ALDH3A2, AOC2, APH1A, ARG1, ATP1A1, B4GALT1, BASP1, BMP4, BST1, CA7, CCN2, CITED1, CS, CTNNB1, CYP11B1, CYP19A1, CYP2J2, CYP3A4, CYP3A5, DGKE, DNMT1, ERRFI1, G6PD, GAD1, GALE, GATA3, GDNF, GGT1, GLS2, GSTP1, GSTT1, HNF1B, LPGAT1, MAOA, MDH2, MMS19, PAPSS2, PDHA1, PDHB, PFKM, PHGDH, PLA2G2A, PLA2G3, PLCD1, PNP, POLR2E, POLR2F, RFK, SGMS2, SLIT3, SUCLA2, UGT1A8, UGT2B28, USF2
Column: JCMM-25-5615-s002.xlsx-S8-Unnamed_5
Caption: from the ICGC‐PACA‐AU (n = 267) was used as the external validation cohort (Table **S1**)  Table S1‐S8  Click here for additional data file

Genes (64): AANAT, ABAT, ACADL, ACADM, ACP3, ADH1A, ADH6, ADIPOR2, AKR1B10, AKR1C1, AQP2, ARG2, ARNT, BAAT, BCL2, BMP2, BMP7, CD24, CHST11, CIITA, CREB3L1, CTNNB1, CYP11B2, DGKD, DIO2, ENPP6, FLCN, GAD1, GBA1, GCK, GDNF, GGT1, GLUD2, GMDS, GMPS, GOT1, GPAM, GREM1, GSTT2, GSTZ1, HAO1, HPD, LIF, MAOA, ME1, METTL6, NNT, PAX2, PCK1, PGM2, PLA2G4A, PLCB3, PMM2, POLR2F, POLR2I, PRPS1, RDH8, SDS, SEPHS2, STAT5A, SUCLG1, TYR, UGT1A7, UGT2B28
Column: JCMM-25-5615-s002.xlsx-S8-Unnamed_6
Caption: from the ICGC‐PACA‐AU (n = 267) was used as the external validation cohort (Table **S1**)  Table S1‐S8  Click here for additional data file

Genes (64): ACAT2, ADH1B, ADH7, ADSS2, AKR1C2, ALAD, ALDH1A1, ALDH2, ALDH3A1, AOC2, AOX1, ASMT, BASP1, BMP2, BMP5, CA2, CD24, CFLAR, CREB3L1, CYP2C18, CYP3A4, DGKH, DGKQ, DHRS3, DIO3, EGR1, ENG, ENPP1, FLAD1, GAD2, GATA3, GLUD1, GOT2, GREM1, GSTT1, H6PD, HGD, HOXB7, IL6, LALBA, LPCAT4, MBOAT2, MDH2, ME2, METTL2B, MYC, PAX8, PDHA1, PDHA2, PFKFB4, PGM2, PLA2G3, PLA2G5, PLCB4, POLR2J, RRM2B, SLC16A9, SPHK2, STAT5B, SUCLG2, SULT1A1, TRDMT1, UPP2, UXS1
Column: JCMM-25-5615-s002.xlsx-S8-Unnamed_7
Caption: from the ICGC‐PACA‐AU (n = 267) was used as the external validation cohort (Table **S1**)  Table S1‐S8  Click here for additional data file

Genes (61): ACADM, ACAT1, ADH1C, ADM, ADSL, AKR1C3, ALDH1A3, ALDH1B1, ALDH2, AOC2, ATP1A1, BCL2, BMP4, BMP6, BUD23, CD38, CFLAR, CPS1, CST3, CYP1A2, CYP2C18, DKK3, DNMT3A, ECE1, EGR1, F2, FAT4, GATM, GGT6, GLS, GSTP1, GSTZ1, HEMK1, HNF1B, HPRT1, IDH1, LGR4, MBOAT1, MBOAT7, MDH1, ME3, METTL6, MIOX, NEU2, PAX2, PFKL, PFKM, PLA2G12B, PLA2G4E, PMM1, POLE3, SLC17A1, SMS, STAT1, SULT2B1, TYR, UGDH, UGT1A5, UGT1A6, WARS1, XDH
Column: JCMM-25-5615-s002.xlsx-S8-Unnamed_8
Caption: from the ICGC‐PACA‐AU (n = 267) was used as the external validation cohort (Table **S1**)  Table S1‐S8  Click here for additional data file

Genes (61): ACAT2, ADH1B, ADH4, AFP, AKR1C4, ALDH1B1, ALDH3A1, ALOX15, AMDHD2, AMHR2, ASL, BMP2, BMP4, BMP7, CA3, CACNA1H, CDA, CDO1, CHAT, CITED1, CPOX, CYGB, CYP2C18, CYP4A11, DNMT3B, F2R, FOXD1, GDNF, GGT6, GK, GLUD1, GSTT2, HAL, HOXB7, HSD17B11, IDH2, IDO1, JMJD7-PLA2G4B, LDHC, LHX1, MGAM, MIOX, MTHFD2L, MTMR6, MTMR7, NT5M, PAX8, PDHA2, PFKL, PGD, PLA2G4B, PLPP3, POLR2I, PTGIS, REST, SDS, SLC17A3, SUOX, TPI1, TYMS, WT1
Column: JCMM-25-5615-s002.xlsx-S8-Unnamed_9
Caption: from the ICGC‐PACA‐AU (n = 267) was used as the external validation cohort (Table **S1**)  Table S1‐S8  Click here for additional data file

Genes (61): ACAT1, ACAT2, ADH1C, ADH6, ADO, AKR1B1, AKR7A2, ALOX12B, ANXA5, AOC3, BLVRA, BMP5, BMP7, BPNT1, CA4, CALB1, CAT, CHPT1, CKMT1A, CLCN2, COMT, CTNNB1, CYP2D6, DGAT2, EMILIN1, GATA3, GLS, GNPDA2, GSTO1, GSTT1, GUSB, GYS1, HAGH, HDAC2, HIBCH, HNF1B, HNMT, HSD17B6, INPP5A, KCNAB2, LCMT2, LDHC, LGR4, LPCAT1, MAGED1, MCEE, MGAM, MMP9, MTMR6, NADSYN1, NEU1, PDGFA, PGP, PLA2G2F, PLA2G4E, POLR2J, SLC22A11, TPI1, TXNRD1, UGDH, WNT4
Column: JCMM-25-5615-s002.xlsx-S8-Unnamed_10
Caption: from the ICGC‐PACA‐AU (n = 267) was used as the external validation cohort (Table **S1**)  Table S1‐S8  Click here for additional data file

Genes (59): ABAT, ACADVL, ACAT2, ACER2, ADH1B, ADH4, ADH7, AGPS, AKR1B10, AKR1C3, AKR7A3, ALDH2, AOC3, AR, ASL, BMP6, CALB1, CHST13, CITED1, CRH, CYP4F2, DDC, EGR1, ENG, FADS2, GDNF, GK2, GLS2, GMDS, GNMT, GSTA5, GYS2, HADHA, HK2, IDE, IHH, IL4I1, IMPDH1, INPP5B, JMJD7-PLA2G4B, LHX1, LIF, ME1, MTHFD1L, NME6, NOG, NUDT12, OSR1, OXCT1, P4HA2, PAH, PAPSS1, PDGFB, PHPT1, POLE3, PTDSS1, SLC22A12, UGT2A1, UGT2B28
Column: JCMM-25-5615-s002.xlsx-S8-Unnamed_11
Caption: from the ICGC‐PACA‐AU (n = 267) was used as the external validation cohort (Table **S1**)  Table S1‐S8  Click here for additional data file

Genes (56): ACAT1, ACAT2, ACHE, ACOX3, ACY3, ADH5, ADM, ADSS2, AKR1B15, ALDH6A1, ALDH9A1, APPL1, ATP1A1, BLVRB, BUD23, CACNA1H, CD34, CTNNB1, CYP11A1, CYP2C18, EHHADH, ERRFI1, FAT4, FMO4, GLA, GLUL, GOT1, GREM1, GSTZ1, HADH, HK1, HK2, IL4I1, IMPDH2, INPP4A, ITGA2, MAGED1, ME2, MGST2, MTHFD1, MTMR1, MYC, NT5C1B, PAPSS2, PAX2, PDGFRB, PFKFB3, PLA2G6, POLR1D, PON3, SHMT1, SLC2A9, SMS, SULT1A2, UGCG, UXS1
Column: JCMM-25-5615-s002.xlsx-S8-Unnamed_12
Caption: from the ICGC‐PACA‐AU (n = 267) was used as the external validation cohort (Table **S1**)  Table S1‐S8  Click here for additional data file

Genes (57): ACAA2, ACAT1, ACP1, ACSS1, ADH1C, AFP, AKR1C1, ALDH1A3, ALDH2, ALDH3A2, ALDH7A1, ARL1, ATP1A2, BDH1, CA8, CES2, CHAT, CHST12, CITED1, CKB, CTNNBIP1, CYP11B1, CYP2C18, DEGS2, DGAT2, F2, FCSK, FLCN, GCAT, GNPNAT1, GPT, HAO2, HK3, HOXB7, IL4I1, INPPL1, LAP3, LARP6, LDHB, NADK, NOG, NT5C3A, PAFAH1B3, PAX2, PAX8, PLA2G2C, PLA2G2E, PLA2G3, PNPT1, PRDX6, PRPS2, PTGES2, RET, SPP1, TRMT11, UGT1A5, URAD
Column: JCMM-25-5615-s002.xlsx-S8-Unnamed_13
Caption: from the ICGC‐PACA‐AU (n = 267) was used as the external validation cohort (Table **S1**)  Table S1‐S8  Click here for additional data file

Genes (56): ACADM, ACP2, ADH1A, ADH1B, ADH4, ADSL, AFMID, AGK, AKR1B1, AKR1C2, ALOX15B, ARSA, AS3MT, ATP1A3, CA14, CHST8, CTNNB1, CYP11B2, DCHS1, DGKZ, ENOPH1, F2R, FOXD1, GALT, GFPT1, GSTZ1, HADH, HADHA, HK1, IL6R, LDHB, LDHC, MARS2, METTL2B, MGST1, NADK2, NANS, NMRK1, NOS3, PAX2, PAX8, PFKFB2, PHGDH, PLA2G10, PLA2G2D, PLA2G2E, POLR2K, SHH, SIX1, SRD5A1, SYNJ2, TAT, UCKL1, UGT1A9, UROS, WT1
Column: JCMM-25-5615-s002.xlsx-S8-Unnamed_14
Caption: from the ICGC‐PACA‐AU (n = 267) was used as the external validation cohort (Table **S1**)  Table S1‐S8  Click here for additional data file

Genes (58): ACP5, ACSM1, ADH5, AKR1B10, AKR1C3, ALDH3B1, ALDH7A1, ALOX15, ASIP, AVPR1A, BCO1, BHMT, CHST9, CTSH, CYP17A1, CYP2S1, DDC, DHODH, DLG1, DMGDH, ECHS1, ETNK1, FAP, G6PC2, GATA3, GBA3, GLUD1, GPT2, HADHB, HCCS, HYI, LDHD, LGR4, MGST3, MIF, MTMR1, MYB, NME6, NNT, NOS2, NPPC, NT5C1A, OGDH, PAX8, PDGFA, PIP4K2B, PLA2G10, PLA2G2A, PLA2G3, SCLY, SIX4, SPHK1, STAT1, SULT1E1, TKFC, UGDH, UGT2B11, UPB1
Column: JCMM-25-5615-s002.xlsx-S8-Unnamed_15
Caption: from the ICGC‐PACA‐AU (n = 267) was used as the external validation cohort (Table **S1**)  Table S1‐S8  Click here for additional data file

Genes (58): ACO2, ADH1C, ADH7, AGPAT3, AHCYL1, AKR1B15, AKR1C4, ALDH3B2, ALDH7A1, ALDH9A1, BCL2, C2CD2L, CA9, CLCN2, CXCR2, CYB5R3, CYP19A1, DDO, DGKE, EYA1, GDNF, GLA, GOT1, GOT2, GSTA3, GSTO1, GUSB, HADHA, HAGHL, HMGCL, JMJD7-PLA2G4B, LHX1, MTMR2, NAA80, NOCT, NOS1, PAFAH2, PDGFB, PDGFRB, PFKFB1, PLA2G12A, PLA2G4A, PLCD3, POLD3, POLR1D, PPARD, QPRT, RDH10, SGPL1, SHMT2, SIX1, SMO, TACSTD2, TPH1, TPMT, UGT2A1, UGT2B11, YWHAH
Column: JCMM-25-5615-s002.xlsx-S8-Unnamed_16
Caption: from the ICGC‐PACA‐AU (n = 267) was used as the external validation cohort (Table **S1**)  Table S1‐S8  Click here for additional data file

Genes (54): ACOX1, ACSS1, ADH1A, ADH4, ADSS1, AKR1B10, AKR1C1, AKR1D1, ALDH3A2, ALDH9A1, AOC3, AWAT2, BDH2, CA1, CALCR, CDO1, CRH, CYP21A2, CYP26A1, CYP3A43, CYP4A22, DBH, DGKD, DLG5, FAT4, GANC, GFPT1, GGT7, GOT2, GREM1, GSTM1, GUSB, HADHA, HDAC2, IL4I1, LIF, NAMPT, NAT1, NEU3, NOX1, PDGFRB, PIKFYVE, PLA2G2A, PLA2G6, PNPT1, POLR2L, PPARG, RGCC, SIX2, SOX8, SRR, TREH, UGT2B10, WT1
Column: JCMM-25-5615-s002.xlsx-S8-Unnamed_17
Caption: from the ICGC‐PACA‐AU (n = 267) was used as the external validation cohort (Table **S1**)  Table S1‐S8  Click here for additional data file

Genes (53): ACY3, ADH5, ADH6, ADH7, AGPAT4, AKR1C2, ALDH1A1, ALDH3A2, AMY1A, APIP, CALCRL, CBR4, CES5A, CYP11A1, CYP27A1, DDC, DPYS, ECHS1, EGR1, FCSK, FGF1, FPGT, FTMT, GGT5, GLS, GLUL, GPX7, GSTA5, HNF1B, IHH, IMPA1, LCT, LDHB, LIN28A, NME1-NME2, NT5C, NUDT12, PCCB, PCYT1A, PLA2G2E, PLA2G4A, PLA2G4E, PLA2G5, POLR2K, PSAT1, RAP1A, RET, SCX, SIX4, SMPD4, SOX9, UGT2B11, UGT2B7
Column: JCMM-25-5615-s002.xlsx-S8-Unnamed_18
Caption: from the ICGC‐PACA‐AU (n = 267) was used as the external validation cohort (Table **S1**)  Table S1‐S8  Click here for additional data file

Genes (52): ACYP2, ADH6, AFMID, AKR1B1, AKR1C3, ALDH1A2, ALDH9A1, AMT, AMY1B, BHMT, CALR, CBS, CYP11B1, CYP27B1, CYP2A13, CYP2C9, DGKH, DPYD, EYA1, FGF10, GAD1, GALK2, GOT1, GSTA4, GSTO1, HEMK1, HIBCH, HOXB7, IL6, IMPA2, KHK, MAGED1, MAT2B, METTL2B, MGST2, NANP, NMNAT3, NUDT13, P4HA1, PDE11A, PLA2G10, PLA2G12B, PLA2G1B, PLA2G5, POLA2, SERPINB7, SGMS1, SMO, STAT1, UGT1A9, UGT2B4, VEGFA
Column: JCMM-25-5615-s002.xlsx-S8-Unnamed_19
Caption: from the ICGC‐PACA‐AU (n = 267) was used as the external validation cohort (Table **S1**)  Table S1‐S8  Click here for additional data file

Genes (49): ACER3, ACSL6, ADH1A, ADH1B, AKR1C4, ALDH1A3, AMY1C, AOC1, AWAT2, CCKAR, CYB5R1, CYP11B2, CYP1A1, CYP2R1, EHHADH, FAT4, FBP1, FGF2, G6PC1, GAD1, GAD2, GLDC, GPX6, HAL, IL6R, ITGA2, JMJD7-PLA2G4B, LCMT2, LDHAL6B, MAT1A, ME1, MGST1, MLYCD, MMAB, MYC, NUDT17, PIP5K1A, PLA2G12B, PLA2G2A, PLA2G4B, PNLIPRP2, PNP, POLD3, SERPINF2, SOX8, UGT2A3, UPRT, WNT2B, WNT9B
Column: JCMM-25-5615-s002.xlsx-S8-Unnamed_20
Caption: from the ICGC‐PACA‐AU (n = 267) was used as the external validation cohort (Table **S1**)  Table S1‐S8  Click here for additional data file

Genes (49): ACYP1, ADH1B, AKR1D1, ALDH1A3, ALDH3A2, ALDH7A1, ALDH8A1, AMY2A, ASNS, CANT1, CCKBR, CDH3, CERK, CHPT1, CYP17A1, CYP1A2, CYP26C1, CYP3A4, DLD, FBN1, FECH, FGF8, FMO1, FPGT, GOT2, GSTA5, GSTM4, HADHA, ITGB1, LCMT1, LGR4, MTMR2, NMNAT2, NOG, PCCA, PGAM1, PIP5K1B, PLA2G2F, PLA2G4A, PLA2G4B, PNLIPRP1, POLR2L, SOX9, SUCO, TAT, UGP2, UGT1A4, UROC1, WT1
Column: JCMM-25-5615-s002.xlsx-S8-Unnamed_21
Caption: from the ICGC‐PACA‐AU (n = 267) was used as the external validation cohort (Table **S1**)  Table S1‐S8  Click here for additional data file

Genes (49): ACSM3, ADH1C, AGXT, AHCYL1, AK1, ALDH1A1, ALDH7A1, ALDH9A1, ASMT, CA13, CBS, CDH13, CITED1, CYP19A1, CYP1B1, CYP2C19, CYP3A7, DGKQ, FGF10, FMN1, FMO2, GAMT, GGCT, HEXB, HK2, HMOX1, ISYNA1, LAP3, LARP6, LHX1, MBOAT1, MGST2, NME4, NT5E, PAX2, PGD, PGM1, PLA2G2C, PLA2G5, PLA2G7, PNLIP, SMPD2, SMS, TACSTD2, TGFB1, TRMT11, UGT1A1, UGT2B11, WWTR1
Column: JCMM-25-5615-s002.xlsx-S8-Unnamed_22
Caption: from the ICGC‐PACA‐AU (n = 267) was used as the external validation cohort (Table **S1**)  Table S1‐S8  Click here for additional data file

Genes (48): ADH4, AGMAT, AHCYL2, AKR1B1, ALDH1A2, ALDH3A2, ALDH3B1, AOC1, ASMT, AWAT2, CHRFAM7A, CTH, CYP21A2, CYP2C8, DGAT1, DHCR7, ENPP7, FGF8, FOXD1, GAD2, GLUL, GSTM3, HEXA, HK3, HMOX2, INPP5J, LDHAL6B, LIF, MFAP4, MGST1, MGST3, MTAP, NADK, NME1, NME1-NME2, PAX8, PGLS, PLA2G2D, PLA2G2F, PLA2G6, PSPH, PTGS2, PYGB, TGFB3, UGT1A1, UGT2B17, VEGFA, YAP1
Column: JCMM-25-5615-s002.xlsx-S8-Unnamed_23
Caption: from the ICGC‐PACA‐AU (n = 267) was used as the external validation cohort (Table **S1**)  Table S1‐S8  Click here for additional data file

Genes (44): ACSM4, ADH4, AGXT, AK2, ALDH1A3, ALDH7A1, B4GALT2, BCO1, CHRM3, CTH, CTNS, CYP27A1, CYP2B6, CYP2C9, DEGS1, DHRS11, ECHS1, FMN1, FMO3, FOXJ1, GLYCTK, GOT1, GSTM2, HK1, HK2, INPP5K, LIN28A, MAT2B, ME2, MGST3, NIT2, NME2, NNMT, PDGFA, PGM2, PLA2G12B, PLA2G2E, PLPP1, PYGM, SUCLG1, UCN, UGT1A3, UGT2B11, WNT2B
Column: JCMM-25-5615-s002.xlsx-S8-Unnamed_24
Caption: from the ICGC‐PACA‐AU (n = 267) was used as the external validation cohort (Table **S1**)  Table S1‐S8  Click here for additional data file

Genes (44): ADH5, AK4, ALDH3B2, ALDH8A1, ALDH9A1, ALDOA, BCO2, CHRNA1, CYP1A1, CYP27B1, DKK3, DLD, FOXC2, FRAS1, FTCD, GAA, GOT1, GSTA3, GSTM5, HK1, HMGCS2, LDHA, LPL, MAGED1, MAT2A, MLYCD, NME3, PDGFB, PLA2G10, PLA2G12A, PLPP2, PPOX, PTGS1, PYCR1, PYGL, RBKS, SARDH, SGPP1, SYNJ1, UGT1A10, UGT2A3, UGT2B15, VIM, WT1
Column: JCMM-25-5615-s002.xlsx-S8-Unnamed_25
Caption: from the ICGC‐PACA‐AU (n = 267) was used as the external validation cohort (Table **S1**)  Table S1‐S8  Click here for additional data file

Genes (39): ADH5, ALDH1B1, ALDH4A1, ALDH9A1, ALDOC, AMDHD1, AMT, ASS1, BMP2, CHRNA2, CYP1A2, CYP2A13, CYP2C19, CYP2R1, DKKL1, EHHADH, FOXD1, FTH1, GATA3, GSTA1, GSTM1, HK3, KMO, LDHA, LPCAT3, MDH2, MTR, NEU4, PDGFD, PFKP, PLA2G2C, PLA2G4B, PLCD4, POLA2, POLR3C, RPE, UGT1A8, UGT2A3, VSIR
Column: JCMM-25-5615-s002.xlsx-S8-Unnamed_26
Caption: from the ICGC‐PACA‐AU (n = 267) was used as the external validation cohort (Table **S1**)  Table S1‐S8  Click here for additional data file

Genes (38): ALDH18A1, ALDH3A2, ALDOB, AOPEP, ASPA, BMP5, CAD, CANT1, CBS, CHDH, CHRNA3, CYP1B1, CYP2C8, CYP3A4, DGKQ, DLAT, EGR1, FOXJ1, GALT, GCNT1, GLA, GSTA2, HEMK1, HMGCS1, ITPKA, MMP9, PAFAH1B2, PDGFRB, PLA2G2A, PLA2G2F, POLR3G, RPEL1, SUCLA2, UGT1A4, UGT1A7, UGT2B10, UGT2B11, WNT4
Column: JCMM-25-5615-s002.xlsx-S8-Unnamed_27
Caption: from the ICGC‐PACA‐AU (n = 267) was used as the external validation cohort (Table **S1**)  Table S1‐S8  Click here for additional data file

Genes (38): ACACB, ACER1, ACSL5, ADH1A, ALDH2, ALDH5A1, ALDH7A1, ALOX12, AMPD1, APOA1, BMP6, CBS, CHRNA4, CYP2A13, CYP2C9, CYP3A7, DGKQ, ETNK2, FDX1, FRAS1, GCNT3, GNE, GSR, ITPA, ITPKB, LCMT1, MAT1A, MDH1, MTMR7, MYC, PLA2G2D, POLR3F, PROM1, RPIA, SAT1, UGT1A1, UGT2B7, WARS2
Column: JCMM-25-5615-s002.xlsx-S8-Unnamed_28
Caption: from the ICGC‐PACA‐AU (n = 267) was used as the external validation cohort (Table **S1**)  Table S1‐S8  Click here for additional data file

Paper: PMC8184720 (part 1 of 2)
